Gene lists read by software from the paper's tables and supplementary files (Rummagene). Names were converted to human gene symbols, whatever the organism studied; row order is not kept.

Genes (14): AMOT, APEX1, APH1A, ASGR1, BUB1, CEBPB, HNRNPK, HOXA1, HSF1, IP6K2, MAPK10, NEUROG1, PARPBP, TGFB1
Column: fonc-10-01494.nxml--Master_regulator
Caption: protein modules included chemical drugs, transcriptional regulators, transmembrane receptors, growth factors, kinases, transporters, etc. **Table 2**  The top master regulators of causal networks predicted using the ingenuity pathway analysis (IPA) for the WM10 and WM6 modules, which are representatively characteristic under the L858R and Ex19del mutation statuses, respectivelyOsimertinibNEUROG1PARPBPHOXA1AMOTIP6K2APH-1ASGR1CEBPBAPEX1Cbp/p300BUB1MAPK10HSF1HNRNPKTGFB1

Paper: PMC7477350
